Paper: PMC12129451 (part 2 of 3)
Source: Rummagene, which extracts columns of genes from supplementary tables. Genes are given as human symbols even where the study used another organism, and not in the table's order.

Column: elife-101579-supp1.xlsx-supplementary_file_1b-ext_gene
Genes (2198): TEX30, TRPC4, KIF14, THBS1, PRMT6, PDCD5, LIMA1, RNASEH1, IGF2BP2, ZNF134, BDP1, TSPYL2, DKK3, ZFYVE1, MAZ, EFL1, CPA4, HAUS4, URB2, RPLP1, DEF8, TMCC3, LMBR1L, CCDC50, SEC22B, VSIR, GLG1, NCAPG, PARP1, CCNE1, KLHL4, MAPK14, TPBG, COA6, SNRPC, B4GALNT1, DUSP1, MT-ND6, CXCL8, EEF1E1, RPL14, STK17A, CASK, CENPM, ACOT2, EIF4EBP2, UBE2K, LMBR1, BAG2, ITGA2, CISD3, PLS3, MCL1, HADHB, HDAC9, CDC42SE2, PGD, CCT2, MAP3K12, PDCD7, NOC4L, ZFYVE27, SS18L2, ATP6AP2, AEN, RACGAP1, MVP, NRIP1, PAK4, ITGA10, EMC9, CCN1, SYT11, COIL, NR1H2, DCAF7, CTSA, NLGN1, CNTRL, DDIAS, GSDME, EGLN2, DCAF5, RPL18A, NLRC5, IRS1, SP110, FRMD3, WAC, CEBPB, TBC1D23, RTKN2, VAMP2, PUS1, CDCA2, VPS39, NOP16, UAP1, BAG4, LANCL1, PRPF38A, MAP3K7CL, USP12, CFH, AFF3, RPS4X, ABHD10, DST, KLHDC2, CASP8, PEMT, TIMP3, XPC, LZTFL1, ZFP36L1, KPNA2, R3HDM4, RBM12, SVIP, RPF2, NFKBIZ, PLPP4, CHD7, EIF4E, CLIP4, PXMP4, SLTM, PSMC2, NUDT3, GEMIN5, SLC7A11, TRAF1, UBAP1, KDM4B, FADS1, WHRN, ANP32E, DCAKD, DBF4B, SCARF2, CASP2, ZNF207, PHGDH, RUMY4, PSMG1, DNAJC9, NFKBIE, FBXO17, ZNF18, DMRTA1, WDR82, NCOA5, DYNLT2B, CYBRD1, OTUD5, MAP2K3, PSMD13, PIF1, BANF1, MTA3, HPF1, IER3, EXT1, HBP1, CRIP2, RHOQ, ALYREF, DPYSL2, HP1BP3, DAZAP1, BBIP1, ZNF79, HOOK2, GLB1, CREB5, TPST1, DDR1, FARSB, CLPB, NSF, PGS1, CTPS2, TTLL7, HJURP, PLK3, SINHCAF, BBS4, PSMB7, OPTN, THBS3, CCNB2, GMNN, PPIL1, PPP1R35, STMP1, PGP, NFE2L2, CDCA3, CDH13, PAICS, HSPA9, CDKN3, ATL3, POLR3G, KBTBD2, DPH5, FRAT2, PPP1R3C, GPR176, KIAA0930, MRPL11, OIP5, PER1, DNAJB1, SNX29, CMC1, PBXIP1, INPP4B, TAF5L, STIL, TLCD4, HS3ST3A1, LIMK1, MMP2, NOMO2, MRPL41, SAMHD1, MAP1LC3B2, SBNO1, CHEK2, MICU1, SYPL1, XPR1, ZKSCAN1, TMSB10, CCT4, CSF1, SS18, MTREX, TMBIM1, TPCN1, TANGO2, CDKN1A, ZNF276, GTF3C2, AP1AR, RWDD4, GINS1, HNRNPL, IL1B, TMEM94, HNRNPA1, FBXO5, SDC4, MSH6, EMG1, TOE1, EAPP, BRCA1, FHL2, SHMT2, UQCC2, SPP1, PARPBP, CSDE1, SEC31A, TEF, VLDLR, USP22, LSM7, HEXA, SGCB, RNF139, COL7A1, SCLT1, ATP5MC2, KIF18B, F3, NUP155, LDHA, VOPP1, EEF2K, RNF145, PINLYP, SMARCB1, SRSF1, RASA4B, ADRB2, HMGN2, ACTR8, ANGPTL4, C1orf226, SNTB2, CENPH, CCT5, BUB1, LMBRD2, RPS5, HNRNPAB, PPM1K, RANGAP1, INTS11, TMEM126B, ATP13A1, SLC9A1, SKIC3, KCNQ5, PSRC1, ESYT2, PI4K2B, MAPRE2, NRM, TUFT1, CDCA7, ARPC5, DCUN1D2, SLC35B4, PPHLN1, PSMC6, SAMD4A, LSM5, PPRC1, ZER1, UBL5, BCL3, LGALS1, WBP2, SPHK1, RPL6, RRAGB, GON4L, PNPLA8, GPX3, CNOT6, HSPA8, PLCD3, RANBP1, NNMT, PLCXD2, TNFAIP3, SH3TC2, IQGAP3, TOR4A, PDCD2, AOPEP, PTPN4, MBD4, REEP4, UNC45A, TERF2IP, NIPAL4, ALDH3A2, MYO1E, MARCKS, SRPK1, RBM28, RPS26, NAV2, PNRC1, SARS1, MZT1, CHUK, RPL35, RPS14, CHMP1B, HADHA, PDGFC, SLF1, BSCL2, PSMD2, CNTNAP3, CPE, FN1, PPP1R14B, SLIRP, MT-ND2, CIAO3, UPP1, RIPK2, MCM10, SLC2A3, SNAP23, SPPL2A, ZNF227, NF1, HEATR1, SESN2, TRIM8, PLEKHM3, FNDC4, KICS2, ST3GAL1, ZMYM1, C9orf40, RFC3, ZNF287, SBDS, PDIA4, FLOT1, TSC2, PLAUR, EEF1AKMT2, PKMYT1, POLR1D, PHC3, TNFRSF14, OSGIN1, CTSK, INCENP, CDKN2C, CDC42EP1, TFIP11, SLFN12, GADD45B, SLC37A3, COL13A1, PIN4, CENPF, HPS4, RRM2, ANKS6, FANCD2, SIM2, ZSCAN29, RARB, KIF20B, RAVER1, ACTG1, TCAF1, RPS3A, PRIMPOL, TRIM5, VEGFA, RPS24, GGCT, CARHSP1, LAPTM4B, TMC7, GEMIN4, CLU, NOC2L, TXNRD1, KLHL8, DRAM1, KDSR, SPRYD3, CAVIN1, TRIM28, SH3RF2, RPL22L1, RIF1, ZCRB1, PXK, ATP5MK, ZFYVE21, SMARCAD1, G2E3, CFLAR, KIF11, MCMBP, EDA2R, TMEM50B, RALBP1, SPAG1, GLRB, ZNF280D, EIF1AX, SPC25, TJP1, PTEN, EIF4B, SET, ARHGEF3, BSDC1, KRT10, RPL23A, ATP5MC1, COTL1, ZC3H7A, PRC1, APOLD1, CTC1, AZI2, RSRP1, PPP1R10, HNRNPM, TGFBI, F2RL2, ABCC10, KLHL24, PAPSS2, KRAS, SEC23B, CAMK1G, GLA, GADD45A, CYRIA, HAUS1, RPL13A, MFSD11, NSMCE4A, SPAG5, FUCA2, COPS9, RPL36A, MARK3, VASN, C2orf69, PAFAH1B1, HECW2, TADA2A, ATF3, CDKN2D, PAM, RFLNB, SLC9A5, AKR1B1, RDH10, LDLRAD3, LURAP1L, MTFR1L, LAMB2, LBH, NFIC, CCDC93, ZFAND2A, PTGR1, C6orf141, RPS6KA1, TAF1C, PVR, TSSC4, RPL22, AKT2, ATG10, ANKH, THAP5, RBL1, SNRPB, THAP4, BRAP, RPL31, ARHGAP1, GPAM, DTL, KNL1, CENPK, FZR1, TOM1, KIAA1191, PSAT1, SGO1, RPS27A, NUCB1, WDFY2, ANP32B, PWWP3A, COMT, S100A6, IFNGR1, IMP3, RWDD2A, MRPL12, SMARCE1, EPHB6, NDUFB5, TMEM167B, LSM3, XPO1, HSPA1B, MORC4, HMG20A, MEGF9, DGKA, TSC1, SRSF10, SDC2, RBM4, PEPD, MASTL, RPL37A, H3-3A, ARHGAP5, CHCHD1, LRRC14, PA2G4, NGF, ZC3H12A, SPATA18, CTSD, PMS1, PTPN22, CSE1L, STARD13, CNOT9, BCL2L1, PCK2, CHAF1A, SUMO2, MEPCE, GPAA1, ST3GAL3, INIP, CLN8, MSH2, FRMD8, CSRNP1, RAD51AP1, CDC42EP4, HMGXB4, JAZF1, FAS, CENPN, OGA, NPLOC4, UBE2H, LIMK2, BAMBI, FILIP1L, SELENOT, AGO1, SEPHS1, GET4, HSPD1, RARS2, PKP2, PPP1R11, KIF20A, HNRNPH1, CANT1, NEU1, LCOR, BTBD3, LZTS2, COPG1, WARS1, POLE2, LAMC2, OSBPL2, TRA2B, SLU7, IMPA2, PIP4P1, PGM3, LGMN, ATP6V1E1, OPN3, STK38, IDE, SFT2D2, RFC4, FAP, NDC1, PPP1R15A, KMT5A, CRELD1, KDM3A, PLCB3, DMXL1, SERPINB1, COG4, SACK1D, CENPE, ZNF28, IPO7, NDEL1, PDXP, ATOSA, EPS8L2, EXOSC3, GJC1, POGK, TNPO3, GPSM2, SERPINE1, ATP5MC3, MYL9, TRIM22, RHBDD2, HNRNPDL, TUBA4A, SLC37A4, FAM110A, TCHP, LBR, TNIP1, CEP44, TOMM20, H2AX, ALMS1, RPL26, CDV3, RAB7A, ABHD5, TWF1, GINS3, PAXX, THSD1, PDIA6, DNAJB4, LMAN2, MCM7, ASB1, RBIS, HNRNPUL1, COA4, DDX47, SFR1, DPM1, ITM2C, PNRC2, CLTB, KLHL2, SIRT7, MND1, HLA-E, TRAPPC4, TMED7, NAV1, PMAIP1, BHLHE41, TPP1, ZNF329, SQOR, NCAPH, LYPD6, CKLF, SERBP1, CEMIP, MTA2, VKORC1L1, HGS, TBL1XR1, FAM24B, SYNE1, KIF22, TFDP1, STIP1, TUBB4B, RCAN1, COPB1, EPHA5, KHDRBS1, F11R, ISOC2, MMUT, GEN1, CEP20, POPDC3, CITED2, SKA2, BRAT1, NFYA, FGD4, DYRK1B, RCOR1, ORC5, TUBA1C, GTSE1, UCHL1, NOLC1, TXLNG, SENP5, GDPD5, CRYAB, SEC61G, BCLAF3, DENND11, TRAF4, CENPW, H4C3, MT-ND3, ACTA2, ANGPT1, TIPE1, RCHY1, FANCE, NPIPB12, NR4A1, HPS1, CKAP2, ATL2, PAGR1, P3H2, RHOBTB1, H2BC11, LRP10, SLBP, WDR3, XBP1, CEP97, C4orf46, GNG12, NEXN, LGALS8, DYNLL1, CCPG1, MOSPD1, BTF3, UBL3, CBX1, HCFC1, SNRPG, SPC24, NCOR2, SGSH, NDUFB1, KDM1A, GEMIN2, CTH, ERLIN1, SELPLG, TMEM69, GNS, IVNS1ABP, SAR1B, FIRRM, IP6K2, NUCLEOLIN, RBM39, RAB1A, CALCOCO1, SLC35G2, AP5Z1, PGPEP1, PLXNB2, MAP1B, HDAC2, ANKRD50, DUSP22, GCSH, RABGEF1, SDCBP2, NUTF2, NPM1, RPS15, KNTC1, FOSL1, MKRN1, NOP10, P4HA2, KIF23, SLC43A1, CDCA8, CHPF2, DDIT3, DKC1, POLR1G, MAMDC2, ANAPC11, PLPPR2, THRB, ANKRA2, SESN1, ZBTB20, HMBS, MAPRE3, RAD21, FOXE1, PIGG, CTPS1, NUCKS1, PNMA2, DLC1, FST, RPS25, MEST, RPS29, CNN3, TAGLN, FLYWCH1, TRIM16, RPL38, TGFA, SEC14L1, MT1E, TOMM7, ZNF160, DUSP5, SPIN4, NHLRC2, C1QBP, FBXO22, RPL27, RPN2, TOB1, SCN8A, LYAR, KIAA1217, PINK1, MALSU1, HNRNPD, GHITM, SRSF3, TMEM209, MCM4, RECQL5, JUND, TAP1, COQ8A, HELLS, ODF2, ADD2, NDUFA7, AGFG1, UQCC1, KIF2A, SNRPE, TMED8, H2AZ1, IDH1, USP47, C3orf52, RPL9, DENND1A, MCM2, HDAC5, CDC25C, RHNO1, UBA7, RGS3, RPL23, GDI2, SMC4, BUB3, MR1, PLCL2, CD46, FAM20C, RPS11, NFATC4, DBR1, USP4, GTF2B, HSPA5, LARP4B, RIOK3, UBE2C, MICA, UHMK1, NRG1, ITSN1, S100A10, BCL2L13, TM4SF1, GRN, MCTS1, ANKZF1, TCEAL1, LIPA, TP53I3, KLHL21, COMMD6, KATNB1, CENPB, ACADVL, PTMA, CRY1, UBE2S, FUT8, LSM8, IPO11, USP20, MAOA, ZNF23, RUMY2, DAP, SCHIP1, CARS1, NFKBIA, RPL30, TARDBP, VIM, NASP, PKIA, ATP6V0D1, DEDD2, MRPS16, KHSRP, TPX2, WFS1, GNPNAT1, TTN, NADK, CREB3L2, MT-CO3, PUS7, MEAK7, CDC7, MDM2, BAX, STAC, PDE4DIP, CSGALNACT2, ZNF7, BICD1, GPNMB, UBR4, CDC45, TM9SF4, SREBF1, NTHL1, RB1, PLK1, SQSTM1, BRD10, RPS21, PPIA, CCDC77, HSPA4L, TMEM45A, MKKS, ME1, PTGFR, AK6, CCNB1, DNA2, MROH1, CALCOCO2, TOP1, ATXN1, UST, MED22, RPL41, SRPX2, ARHGAP24, PRR11, LMNB1, NGRN, NFYB, NBR1, TSC22D1, CLK1, SRXN1, STX12, ITGB5, SMAGP, RSRC2, ZNF146, MMP19, YLPM1, KMT2D, MANEA, COG1, ARL6IP6, GPC1, MSH3, QKI, RAF1, RPS7, PSAP, GSTM2, AHCTF1, SRGAP2B, AMPD2, GSN, DCTPP1, IDS, ACYP1, NPM3, HMOX1, CCDC85B, MRPS17, NDC80, TCF3, NUP50, SP1, AMD1, RNF5, NADSYN1, DAP3, SPSB3, BTG2, CBFB, NAP1L1, UBA6, CHIC2, PGAM5, RPS3, JUP, DNMT1, OCRL, PRKAB2, SIN3B, RFWD3, KNSTRN, H2BC12, CALD1, MED17, SPIN1, SRP9, AURKA, NUAK2, THOC5, CENPL, AFF4, FAM111A, CCDC150, HNRNPU, CKAP2L, PDCD4, CPZ, SARAF, DR1, CLBA1, RPL32, CCDC174, RPL3, INTS2, HYLS1, GALNT13, LIF, USP40, PPP2R5C, BDNF, CANX, RPS9, SMIM15, ABTB2, CHAC1, ZBTB4, GOLGA5, DMPK, HNRNPA2B1, BCL2L12, HMGN3, CHPF, ICMT, SERINC1, RPS13, PBK, IFIT3, RAB8A, DUSP14, CDC25B, WWTR1, PCDH1, KIF2C, UBE2T, LIN7C, BNIP2, PAK1IP1, AHI1, TCP11L1, TRUB2, METTL13, ITPRID2, UBLCP1, ARF4, STX2, SAT1, BECN1, SNRPF, SYTL3, PTP4A1, ALDOA, ITPKC, YPEL3, CDK19, DCLRE1A, CCNG1, GNL1, IFT81, NOC3L, SNRPA1, RAD51, ACTL6A, GCKR, NAT10, KPNB1, NBPF19, CPS1, RAB5IF, CYLD, NTN4, MKLN1, PTMS, RAD54B, ZNF350, ADIPOR1, TOMM5, DARS2, SRSF2, BRI3, TAX1BP1, TNPO2, P4HB, C11orf24, STX6, AP2M1, DIXDC1, MRPL52, DPH1, GAR1, PTX3, EEF1B2, PLXNA4, SEC61B, CDKN2B, VAMP1, RNF13, DEPDC1B, ANKLE2, QSOX1, SAP130, AIMP2, NUP37, ARHGAP11A, GTF2H2, KIAA0586, CCDC136, TRIB1, ORC6, PTTG1, APLP1, RMC1, HKDC1, MAGED4B, SERTAD2, CAPZA1, MBD5, AP3S2, MRTFA, CNST, DYNC2I1, SIVA1, KIF5B, GK, ZNF408, HAUS6, TNFRSF12A, PLXNB1, LPIN1, PLEKHJ1, RUNX1, RPS27L, C1orf198, RNF4, CSTF2T, ATP10D, TCTA, TM2D3, CUL7, MT1X, FTL, HMGN1, ACOT9, STOM, DENND2B, ACO2, SLC25A44, RICTOR, RPL36AL, IMPDH2, SERPINB7, BOD1L1, AURKB, NRAS, C11orf98, INTS10, NTAQ1, CYCS, POC1A, PAFAH1B3, NFKB2, SF3B1, CDH10, YPEL5, ZNF317, ARRDC3, PROS1, LRR1, ANLN, RELL2, ABCD4, UQCRFS1, IAH1, IKZF5, MANEAL, CEP85L, LTN1, USP13, DNAJB9, SMN1, ITGA5, EXOC6, SF3B6, RPS20, MAFG, IER2, BFAR, CLOCK, C18orf54, TRMT2B, SF1, SLC4A1AP, TTK, COMMD3, GFRA1, MYADM, HMG20B, KLHL11, RPS16, UBE2N, TUBB3, SLC27A1, STRIP1, RFT1, NIPAL3, NME1, RNF114, ASF1B, SRRM1, SSNA1, TACC1, NAPA, TRAF3IP2, DEPDC1, PAQR4, FANCB, SLC30A6, PEA15, NUP98, TFPI, CRY2, SLC25A10, IFRD1, LRPAP1, DIMT1, ATP6V1B2, RBM10, TXNIP, C19orf53, BNIP3L, PALLD, GCLC, PCIF1, NFAT5, SMARCA4, CHAC2, FMC1-LUC7L2, ANXA1, YIPF5, TMEM250, SLC12A4, RPL12, SRSF6, MTCH1, ADM, C2CD5, ABI2, NINJ1, STAT2, KIF18A, CDK2, WIPI2, PCLAF, PPM1D, CBX6, ASB13, MXD3, ANP32A, HSPE1, LIX1L, TCF7L2, PILRB, SGK1, NOMO1, ACVR1, TASOR, GLRX5, CDC27, PDIA3, HNRNPA3, RRM2B, RPS10, THBD, VRK1, BLTP3B, TMBIM6, CAT, RGL1, CASP4, CREB3, RPL37, IMMP1L, PTGES3, PRUNE2, TCEA3, PKM, YES1, SUGP2, SLC26A2, TMBIM4, ARVCF, NEK2, PSMD11, RUMY3, MSMO1, FAM168B, SSBP1, RNPC3, YBX3, EPHA4, PIGT, MYO5A, AJUBA, EPB41L3, APPL2, ITM2B, KLHL27, TEDC2, ESPL1, PARP3, WWP1, WIPI1, PHLDA3, LSM2, SAPCD2, MACO1, ZMYM5, BMP1, SNCA, CCDC18, DDB1, NEMP1, NCBP1, TPT1, PPARD, RPGRIP1L, FBXL6, CCNG2, HLA-B, BCL6, TOR1AIP1, KIF15, WASF2, SNAP47, MIER3, SLC4A8, PMP22, YIPF2, TMPO, NUP35, JPT1, BIRC5, MAP1LC3B, NIF3L1, PLCB4, SNRPN, PAQR8, PUDP, EXT2, DDX27, IGFBP3, BOLA3, RPS6, KLF7, NUMBL, ENTPD4, RPSA, TRAF2, TMEM185B, E2F2, KPNA6, RPL27A, KDM5A, NDFIP2, AUNIP, C9orf72, BORA, TLE4, LPCAT1, SLC17A5, EXOC8, CLIP1, RCC2, RCC1, CYFIP2, CNOT1, NEK6, GTF2A2, VAC14, PSMD3, RAI1, AVL9, ILF3, RAB30, PPP1CC, BRIP1, PLOD1, PLK2, ASPM, TMEM107, TRIO, SRSF7, ZNF804A, SUZ12, E2F3, SLC25A13, RPL35A, PTGR2, CALM1, KRTCAP2, TBC1D17, ZNF14, ABHD11, ZNF384, EGR1, WDR47, EBPL, EXOC7, PSMD14, PPP6C, FAM156A, GRB10, FAM32A, USP15, PIMREG, PLEKHM2, MAVS, PI4K2A, FAM120A, ARPC4, PNPLA6, TBC1D8, CSNK1E, BLOC1S2, HGH1, FBXO45, DHX32, RPL7A, RBX1, AHCYL2, OPHN1, KPNA1, SBF1, ZMYND19, TNFRSF10D, PCCA, TRIP13, MSH5, ZNF667, RPS18, GINS2, ELOVL5, SKP2, HIPK1, PTAR1, SNRPD2, RPL17, GPRASP2, TROAP, LARP1, NOP56, MBNL2, CTIF, HMGB3, CENPI, KIF4A, CAMK2D, NCAPD2, IPO8, CKS2, SEMA3B, FUCA1, SLC1A5, NUP62, DHRS3, C1orf174, TMEM14A, LEPROT, ADAMTS1, ANXA5, TMEM218, PIGF, PCLO, NCBP2AS2, EPRS1, OSBPL3, PLEC, CNIH4, NOL3, RPL21, WDR45, GLRX2, RPL34, SLFN5, PPM1G, MCAM, LRRC41, CCNA2, MLLT11, SYBU, RRP1B, RSU1, FANCL, FRMD6, MBOAT2, HDGFL2, GPBP1L1, LDLR, MED21, WDR62, GALNT1, MRPL49, CES2, CCNF, TIMM9, IFIT2, RPL11, DUSP10, PEG10, TNFRSF10B, UVRAG, ERCC3, FBXL5, SFPQ, DDX24, RPS28, CIRBP, PLXNA1, RNASEK, HIP1R, TES, ATAD2, TGFB2, MXD4, PHF6, SSX2IP, HLA-C, NRF1, LSM12, ZNF714, PROSER1, MKRN2, RPA2, ALDH4A1, ECT2, CDC50A, ENOX2, CDT1, BIN3, TNFRSF10A, SCML2, SERPINE2, DSP, LRRC8E, TRIM27, RTL10, ADAMTSL1, POLR2J, CASP6, HPS5, EEF1AKMT1, FADS3, MTCH2, RIOX1, CLIC4, MAD2L1, BRI3BP, ACSL1, DEK, SASS6, GABARAPL1, PSIP1, SCYL1, H2AZ2, CDC25A, PGAP6, MAN2B1, NMU, PPIF, ARMC8, TM7SF3, QSER1, PLAU, GALNT16, CYB5R3, CREBRF, MXI1, PLK4, TSKU, CYB5R1, IRF1, RPL15, RAB22A, OSER1, KIFC1, ATP11B, MYO9A, DCLRE1B, EXOSC6, GARS1, TLE1, RB1CC1, APMAP, CETN3, TBL1X, ARID5B, SND1, WASHC2A, PRXL2B, RUMY1, TRIR, RBPJ, NUP93, RNF10, ADNP2, ZNF827, BIRC2, NUDCD2, RPL28, CTNNB1, EIF3A, COX8A, CREBL2, NUP58, IGF1R, OS9, SH3RF1, RBBP4, HSPB8, CPED1, ID2, HINFP, YTHDC1, MAGI1, PISD, CDKN2AIP, PDSS1, HERPUD1, ZNF226, C1orf74, RND3, TMEM71, EXOSC9, SRRT, CLDN1, XRCC2, RPL19, ABCF3, ABHD4, MTPN, FBXO32, MAGED1, BUB1B, PIGQ, BHLHE40, RPLP2, POLD1, NDE1, TOP2A, RPL18, VANGL1, CEP55, ERCC6L, FOXM1, PTPRJ, SNRPD1, CIP2A, SYNC, CDC42EP3, SERPINI1, CEP70, STIM2, TRIM59, TYMS, MTMR6, NAXD, UTP18, OSBPL10, AOX1, RPA3, COX20, HASPIN, SHMT1, RPS23, PHTF1, DUSP6, MBD1, SLC6A8, LPAR1, PLEKHA2, EXOSC2, ZGPAT, EMP2, PHPT1, CGGBP1, PRIM2, RGL2, CAPN2, TBC1D15, SPCS1, RHOG, DDB2, DBF4, PLP2, PTPRR, RSBN1L, PLA2G4A, OBI1, SP100, TUBB, PRKAB1, ERCC1, HDGF, ARL4C, BRF2, OAF, PHLDB2, AVPI1, MARS1, MKI67, NR2C2AP, PI4KB, MCM5, GLIS1, NLRP1, MAN1B1, STIM1, PPAT, CDK1, PPARA, POLR2D, TMEM135, B4GALT5, USP38, NRDC, HMMR, TMEM150A, SLC3A2, GNAI1, AMIGO2, GCC2, RAN, UBAP2, UBE2D2, PTRH2, TNFAIP1, RBMX, NUPR1, ATP6V1H, CDAN1, BORCS6, MAST4, MAP3K4, TRIM24, MIEF2, HNRNPF, AKAP17A, MAP1A, MRPL33, KLHL15, VMA21, VCP, CBX3, UGDH, ATG13, TSPAN5, PSMB2, RPUSD3, CCNDBP1, SIRT2, NPR3, TRIP6, MAGED2, GTF2I, PCSK7, NIFK, PALMD, HHIP, MAFF, ARHGAP17, DUT, NEDD9, ARF6, ADSL, WEE1, SLC25A24, ARHGAP19, ZNF613, MAPKAPK3, TIMM10, CAPRIN1, GSK3B, SKA3, METTL21A, LSM6, PCDH10, TP53BP2, MOB3C, TMEM59, NBAS, SRSF11, NSFL1C, C5orf15, RNASEH2A, AZIN1, NMT1, WDFY3, PIK3IP1, LRRC58, GLRX, TPM2, CORO1B, ABCB9, DDX39B, MFSD2A, GTF2H5, EEIG2, WDFY1, PAX6, SLC43A2, MT2A, ARL6IP1, CLPTM1L, GMPS, RELB, SUB1, UBE2Q1, PTBP1, RETREG1, SLC35A2, NUSAP1, TSC22D3, ATIC, DHCR7, BCAP31, JPT2, ASNS, RUSF1, TMEM181, KIZ, HSPA1A, SENP2, PRDM8, FGF2, SNRPA, FKBP9, TP53INP1, KDELR2, CEP78, PRCC, ASCC3, SMOX, VMP1, PSTPIP2, CCDC186, TMSB15B, ARID5A, HNRNPUL2, UBC, WDR89, FTH1, ALDH2, RPL36, TESMIN, GNG5, TIMM13, MYC, NIPA1, RPS15A, CIT, TMA16, TET2, LCORL, TMEM47, UCHL5, LGALS3BP, BSG, COX6B1, BUD13, AREG, ITCH, ABL1, SLC19A1, NBEAL1, IFI16, RASA1, POR, NUF2, MTERF3, SAV1, ZFAND5, ZHX3, NAA20, PRPF19, TRIM21, THSD8, COQ2, RPL39L, CHURC1, LMNB2, RPS17, TRIM69, GRIPAP1, SHCBP1, SNRNP40, MCM3, GAS2L3, NSD2, TOMM6, CCN2, SPDL1, POLR1E, DYNC2H1, TMEM192, DAB2, INHBA, PCDH7, TMEM60, ENG, TNFSF9, GNPTAB, CKS1B, PCBP2, HMCES, UMPS, PDGFRB, PDRG1, EOLA2, DTYMK, RHOF, RIGI, FLNB, DCK, IRF9, COMMD4, DNASE2, CNTNAP3B, ZNF367, NEIL3, INPP5K, RPL5, GUCD1, NT5DC1, HNRNPA0, LAMTOR4, CLCN6, SPOCD1, ULBP2, RPE, NT5C, SERPINB2, STX3, OST4, BLM, PRRC2C, SGO2, ARGLU1, CDC42EP2, DDX21, KPNA3, TNC, SLC4A3, POM121, DDIT4, GBP1, NAA15, DKK1, RBBP6, NDUFB4, PPP6R3, CPNE3, TACC3, CTSB, UQCR10, NFIL3, TRA2A, CLCN7, HAT1, DAPK3, TUBG1, H2AC6, MYBL1, CCDC85C, RPLP0, BARD1, TENT5A, RPS27, ARHGAP11B, TRIB3, IGFBP7, CHRNB1, UHRF1, CCNL1, PFDN6, RPL10A, PHF19, LRATD2, DLGAP5, CCDC51, MYH10, TPD52L1, CENPA, FN3KRP, TXNL1, MCM6, NEK8, MATN2, PPIP5K2, CCNL2, RPS12, STK36, CENPU, MYO6, LASP1, CBS, HSP90AA1, ABCA7, QRICH1, MECP2, CBLB, ZNF274, TICRR, STARD10, ERH, MIA2, ZC3HAV1, SPARC, UQCRQ, ATF7IP, FUS, COX5A, PIGW, RUVBL2, TNRC6C, TPST2, ATP6AP1, PKN2, MAGOH, BAZ2B, TRMT112, ENY2, JUNB, MAP3K5, DROSHA, RHBDF1, WNT5B, GOLGA4, RPL24, PRIM1, TGFBR2, COX17, RPS6KC1, NIP7, ZBTB43, AGAP1, ZMAT3, TGM2, FDXR, HSPA12A, MITF, TPRKB, RPL10, SUGCT, NOS1AP, DDR2, RNF26, RBMS3, PLIN2, IRAK2, CDC20, FBL, CPEB2, EHD3, ISCU, NABP1, PPP1CB, TMEM35B, LMO7, RPL39, URB1, NCAPG2, DSCC1, RNF185, ASAH1, AKAP8L, MACF1, CCT6A, EMC3, DIAPH3, CDCA4, TMEM258, NOM1, RAB33B, RPS8, STX1A, LRBA, SMS, SLC16A4, BTBD10, GBA2, ZRANB1, CHD2, SDHAF4, EIF5A

Column: elife-101579-supp1.xlsx-supplementary_file_1c-ens_gene
Genes (64): SESN2, CDH10, STOM, DDIT4, ATF3, DDIT3, SERPINB2, SCN8A, TRIM59, GADD45A, G2E3, OPHN1, SPATA18, ABHD4, PNRC1, OSGIN1, BTG2, KLHL24, SESN1, LRATD2, PHLDA3, FDXR, FAM24B, PTX3, PLCXD2, HECW2, TRIB3, EGR1, DDB2, ACTA2, CTIF, EDA2R, MDM2, H2AC6, PSTPIP2, CDKN1A, PIK3IP1, CTH, GABARAPL1, TRIM22, IFIT2, ANKH, DYRK1B, FGF2, MAP1A, TNFRSF10B, MXD4, TNFAIP3, SYNE1, IRAK2, SUGCT, RRM2B, BHLHE40, HSPB8, CCNG2, TSC22D1, TP53INP1, ZMAT3, SAT1, TTN, TGFB2, TNFRSF10D, FILIP1L, CREB5

Column: elife-101579-supp1.xlsx-supplementary_file_1c-ext_gene
Genes (67): KLHL24, TSC22D1, SLC43A2, SAT1, PSTPIP2, TNFAIP3, ATF3, OPHN1, CDH10, EGR1, DYRK1B, SESN1, MAP1A, GADD45A, ZMAT3, BHLHE40, DDIT3, STOM, SYNE1, IFIT2, HSPB8, FILIP1L, BTG2, HECW2, MXD4, CDKN1A, IRAK2, DDB2, GABARAPL1, ARHGAP11A, FGF2, TRIM22, TTN, EDA2R, SUGCT, H2AC6, G2E3, TGFB2, DDIT4, SESN2, TP53INP1, PIK3IP1, PLCXD2, FDXR, ANKH, SPATA18, PTX3, PNRC1, SCN8A, TNFRSF10D, LRATD2, TRIB3, CCNG2, PHLDA3, ABHD4, RRM2B, MDM2, OSGIN1, SQSTM1, CTH, SERPINB2, FAM24B, TNFRSF10B, TRIM59, CTIF, ACTA2, CREB5

Column: elife-101579-supp1.xlsx-supplementary_file_1d-ens_gene
Genes (503): ACTL6A, DNMT1, NCAPG, DKK1, MYH10, ANLN, LRBA, CDKN2C, MEGF6, INCENP, ANXA4, INHBA, MTCL2, NEK2, ATRNL1, F3, CCN1, ARHGAP22, NIBAN2, LIF, POLB, PBX1, ANKRD1, PLAT, ELOVL5, MZT1, DYNC2I2, DDIT4, ESM1, PNPO, CYFIP2, CBX5, SERPINB2, SMC3, CDC6, DDR2, CCDC14, ATOH8, MYLK, CBX1, TIFA, RHOB, C1QTNF1, BMP4, FAS, PLEKHO1, KLHDC3, KIAA0586, ATAD2, PCDH7, ASPM, NUP205, KIFC1, KIF22, SLC12A4, KIF4A, TUBB3, SLC5A3, MKI67, SIN3A, ADORA2B, SLC9A1, CMBL, ARHGAP11A, RFC2, JUN, TBC1D2B, ADAM19, RHNO1, PMEPA1, BRD8, H2AZ2, SMS, THBS1, IMPACT, TAF13, FUS, ANP32E, SGO2, USP1, SLC7A5, ITGA6, DEK, NDC1, GJC1, TIMELESS, MEAK7, H2AX, HHIP, MARCHF4, PLK1, MIS18BP1, PDGFRB, ATP2A2, FSTL3, WNT5A, TSPAN14, NUCB2, STK17B, SCG5, HMGN2, BHLHE41, HJURP, HMGB3, GINS4, ZZEF1, EEIG2, ALDH1A3, SAPCD2, CAPN2, MANF, TRIAP1, SCN3A, SRSF2, ENTPD7, FANCD2, NCAPH2, CENPU, MPHOSPH9, CDC20, IGFBP3, FKBP5, LIG1, CENPF, SPDL1, H1-10, CSPG4, GCNT1, MCM7, IQGAP3, GPRC5B, CKAP2L, TMEM63B, CDCA7L, BUB1B, STMN1, CDKN3, NAV2, HNRNPDL, AMIGO2, PC, TUBA1B, SHISA2, MYO18A, RAD21, CCND3, MAD2L1, COL12A1, CHST11, PIMREG, PLD1, HMGN1, BIRC5, USP13, ITGA4, ITGA2, ARL6IP1, TOP2A, SRSF1, PRKD3, KIF14, DESI1, TP53, CCL2, FSTL1, NUP98, RNF26, FBXO22, GGH, CDC42EP4, KPNB1, CKS2, TSLP, TYMS, C4orf46, DICER1, TUBA1A, CC2D1B, RIN2, SELENOT, CDK1, PCNT, HP1BP3, ITGA1, TMPO, DTYMK, HDGF, MAN1A2, TROAP, CARHSP1, SREBF1, SDC3, TBL1XR1, ZWILCH, CDCA2, SKA2, RRM1, CASP3, NUSAP1, NFKBIA, IDH2, AMOTL2, CSE1L, TBC1D9B, HNRNPA1, MATN2, SCARA3, FGF2, ARHGAP19, SLC25A5, KRT18, KNTC1, CEMIP2, PORCN, NSD2, SHCBP1, RGMB, ECT2, POLE, BTG2, SMC1A, DHFR, NUP210, SUZ12, CTNNAL1, CCNB1, CXCL1, SGK1, TM4SF1, NADSYN1, DLGAP5, CKS1B, ASNS, POGLUT3, SLC2A12, TMEM200A, GTSE1, PLAU, ZWINT, AHR, PCLAF, PRC1, SNRPA, NDC80, CCNA2, ENO2, BUB3, UBR7, CBR3, ADD3, CDC25B, ZNF740, KCNK6, HMCN1, SLC6A9, PLCE1, DNMBP, CCN2, XPO5, NID1, KNSTRN, NF2, SMURF2, CCNB2, MAB21L2, LRATD2, IRF2BP2, TRIP13, SACK1D, HSPA5, PRMT5, BRCA1, WTAP, VPS13B, NUP107, FAM20C, KNL1, TNFRSF10D, CDH10, LMO4, CDKN1B, RRP12, SLC43A3, EPHA2, S100A6, TACC3, PSIP1, GLUL, BAG3, PLK3, STON1, IPO9, AKR1B1, BCL2L1, PLCXD2, TNFRSF10B, PTBP1, KIF20A, FGF5, MTHFD1, CIP2A, TNS2, CDK17, HAT1, NEMP1, TMEM158, DNAJC9, TTK, PHF19, SMCHD1, PHGDH, MMP14, CFH, BMP2, FOXM1, ASCC3, CYP1B1, AHNAK2, ASF1B, MCM3, HMGB1, HAUS1, MAZ, PDE5A, FAM111A, CMIP, RBBP7, MCM6, R3HDM2, FAABTP, DCK, CLSTN2, GAS2L3, NCAPH, RALGPS2, CKAP5, PLXNB2, ZNF282, LXN, KIF23, UBASH3B, ADAMTS1, APOBEC3B, GPSM2, TNC, PAX6, HMMR, DDX39A, NCAPD3, LMNB1, SLC3A2, HSPB8, WEE1, EFEMP1, TGM2, SPAG5, MCFD2, PRUNE2, ANP32B, HMGA2, MYBL2, CDK19, TPX2, NRP2, SSRP1, NASP, RACGAP1, CCDC80, SPHK1, ITGA3, CACYBP, SSR1, SSR3, DIXDC1, YWHAH, H2AZ1, RRM2, HNRNPA2B1, RANBP1, PRR11, KIF11, BUB1, ZYX, UQCC1, UBE2C, SPRYD3, CCND1, TIGAR, FDXR, CBX3, MSH2, GADD45A, CKAP2, HNRNPA1L3, PVR, RRM2B, CDKN1A, LMNB2, ANGPTL4, NCAPD2, NNT, GTPBP4, MCM5, BMF, HBEGF, AEN, CDCA3, DIAPH3, CENPE, USP20, FANCI, CEP192, UBALD2, TK1, SEMA7A, PAPSS2, CEP57, CENPO, SERPINE2, CCNF, DUT, CEP55, HNRNPUL1, TNFRSF12A, FEN1, DOCK4, TSC1, PDCD11, SUN2, ARHGEF40, CDCA5, HLTF, NCAPG2, MCM2, ENC1, NDRG4, TRIM59, RRS1, HMGB2, XPO1, PHTF2, MDM2, BDNF, EHD1, SLC6A6, FAM219B, BAMBI, CENPN, PEG10, CDK2, PBK, ZDHHC20, MCTP1, DENND2B, SMC4, SDCBP, PABIR2, KIF2C, PCNA, TOPBP1, SLC20A1, COL1A1, TNFAIP2, RFWD3, CDCA8, NABP1, NCOA7, CIT, ADAMTS15, SERPINE1, PTTG1, G0S2, DPYSL3, PTGFR, KPNA2, AURKA, HAUS6, BLOC1S2, ZMAT3, SERTAD1, DUSP6, USP28, UBE2S, DEPDC1, SMC2, TP53I3, CTDSP2, UHRF1, TUBB4B, RBMX, ERLIN1, EHD3, TMEM106C, NUF2, HNRNPC, COG6, LBR, BHLHE40, HNRNPD, MELK, KIF20B, SORT1, SORBS2

Column: elife-101579-supp1.xlsx-supplementary_file_1d-ext_gene
Genes (505): WEE1, IPO9, HLTF, TSC1, SLC3A2, DDX39A, DNAJC9, KNL1, ASPM, KNSTRN, TAF13, SCN3A, STK17B, TRIAP1, KCNK6, PABIR2, C4orf46, BCL2L1, NCAPG2, DLGAP5, FGF2, ZWILCH, KIF2C, CKAP2, CDKN1B, NADSYN1, CDKN1A, BIRC5, CEP192, PTGFR, HMGN2, HMGB3, NDC1, PVR, PLAU, CEP57, MELK, SKA2, RFC2, COG6, NEMP1, RBMX, NAV2, DUT, CIT, ERLIN1, ADAMTS15, CEP55, ATOH8, NFKBIA, CKS1B, DKK1, CASP3, TMEM158, ARHGAP19, TBC1D2B, FANCI, WTAP, KIF23, LMNB2, CYP1B1, CMBL, PCNA, S100A6, PCLAF, PRMT5, KIF22, KIF20B, SREBF1, ZDHHC20, PTTG1, ANP32B, AURKA, MTCL2, TNFRSF10B, SLC20A1, RRP12, SPRYD3, TSLP, PIMREG, CC2D1B, TMEM200A, HNRNPUL1, KPNA2, GAS2L3, NID1, TNS2, UBASH3B, TUBA1B, BMF, PNPO, RHNO1, ITGA6, EPHA2, MTHFD1, CBX3, CDCA5, PHGDH, DEK, ARHGAP22, BHLHE41, SUZ12, AHR, MCM7, POLB, CENPU, FAM111A, HMMR, USP20, FEN1, KIF20A, SLC6A9, COL12A1, KNTC1, TSPAN14, NUP107, H2AX, PLK3, ZZEF1, TNFRSF10D, POGLUT3, CCN2, CKAP5, PCDH7, DHFR, SMC1A, PBK, SHISA2, NUP98, VPS13B, MLLT6, FDXR, TRIP13, TIGAR, ZNF740, MSH2, PRKD3, BHLHE40, MANF, TTK, SSR1, CDC6, AMIGO2, BAG3, SLC9A1, ALDH1A3, PBX1, EEIG2, CDCA7L, TBL1XR1, THBS1, PDGFRB, CCN1, HAT1, MZT1, PLCE1, EFEMP1, CENPN, BLOC1S2, LRATD2, DUSP6, MCM3, NDRG4, BAMBI, CBR3, RALGPS2, SMC3, FOXM1, NDC80, CDKN2C, ADAM19, NUF2, NUCB2, RRM2, CHST11, F3, NNT, CENPE, ZMAT3, ITGA4, HNRNPD, LBR, RAD21, MYLK, DCK, PLK1, ADAMTS1, SHCBP1, PRR11, PDE5A, KRT18, CDC20, ANP32E, PLXNB2, FAABTP, SRSF2, AKR1B1, RACGAP1, CDCA3, SLC6A6, PORCN, LXN, MEGF6, TUBA1A, ANKRD1, CDCA8, ASF1B, PMEPA1, HDGF, SERPINE2, H1-10, TBC1D9B, RRS1, HNRNPA1, IGFBP3, FGF5, MIS18BP1, ENTPD7, ZNF282, CDC25B, SLC7A5, ANXA4, DPYSL3, SLC5A3, SLC12A4, CBX5, SDC3, ESM1, HMGB1, ATAD2, FSTL3, CCL2, EHD1, MCTP1, RANBP1, NEK2, ITGA2, SMURF2, ADORA2B, HJURP, SORBS2, FAS, EHD3, USP28, SGK1, MCM2, BUB3, ENC1, INHBA, HHIP, BUB1, MAZ, BMP4, PRC1, NABP1, CFH, CDK19, UHRF1, CARHSP1, FAM219B, KIF14, UBR7, PCNT, HSPA5, PSIP1, PEG10, CCNB2, DTYMK, TUBB3, ADD3, NRP2, DNMT1, TUBB4B, NCAPH2, CTDSP2, KIAA0586, CENPF, TK1, MDM2, ELOVL5, DENND2B, ECT2, PLCXD2, TACC3, SELENOT, CCNA2, AHNAK2, ANGPTL4, LMO4, DESI1, HAUS1, CDK1, MYO19, CDKN3, SAPCD2, NASP, TYMS, TRIM59, CDC42EP4, HNRNPA1L3, SMCHD1, GINS4, ANLN, PLAT, SCARA3, BMP2, NUP210, SEMA7A, PDCD11, HMCN1, CCDC80, TNC, UBE2C, FBXO22, ARL6IP1, CDK17, MCM6, XPO5, BDNF, CAPN2, MATN2, TOP2A, MYBL2, HMGA2, XPO1, SMC2, SSRP1, AMOTL2, MMP14, STMN1, TIMELESS, NCAPD3, MARCHF4, KIF4A, DDR2, NUSAP1, BRD8, ZYX, TM4SF1, UQCC1, CEMIP2, IDH2, PLEKHO1, H2AZ2, CSE1L, LIF, HAUS6, SERPINB2, POLE, RBBP7, FKBP5, ARHGAP11A, HMGN1, SNRPA, HBEGF, CDCA2, PLD1, CMIP, SGO2, KLHDC3, GCNT1, IMPACT, USP1, RRM2B, JUN, SPAG5, NCAPD2, UBE2S, CCND3, MAN1A2, DIAPH3, SORT1, HSPB8, CCDC14, KIF11, SPDL1, NCOA7, INCENP, CYFIP2, SSR3, YWHAH, GTPBP4, LIG1, USP13, AEN, HNRNPA2B1, RFWD3, DDIT4, TP53, MYO18A, TMPO, HNRNPDL, ATRNL1, BUB1B, DYNC2I2, MAB21L2, ARHGEF40, ZWINT, ITGA3, KIFC1, GPSM2, MPHOSPH9, DICER1, ENO2, CCNB1, TMEM63B, IRF2BP2, TIFA, SUN2, ATP2A2, NF2, TGM2, TMEM106C, CTNNAL1, IQGAP3, R3HDM2, MKI67, CDH10, PRUNE2, CSPG4, GPRC5B, TROAP, WNT5A, CDK2, MYH10, SLC25A5, MCFD2, NIBAN2, GTSE1, MAD2L1, CCNF, RRM1, PC, PAX6, DEPDC1, SPHK1, H2AZ1, NUP205, RIN2, SMC4, SERTAD1, SCG5, CXCL1, LMNB1, PAPSS2, FANCD2, RGMB, ACTL6A, CCND1, CBX1, NSD2, GLUL, FSTL1, TNFRSF12A, SACK1D, DOCK4, SDCBP, DNMBP, ASNS, RHOB, CKS2, ASCC3, HNRNPC, HMGB2, MEAK7, SLC2A12, PHF19, ITGA1, CENPO, NCAPG, SMS, TPX2, LRBA, GJC1, HP1BP3, C1QTNF1, GADD45A, SERPINE1, KPNB1, PHTF2, CLSTN2, CACYBP, PTBP1, G0S2, STON1, UBALD2, DIXDC1, APOBEC3B, COL1A1, FAM20C, TOPBP1, CKAP2L, NCAPH, TNFAIP2, BTG2, BRCA1, MCM5, FUS, CIP2A, GGH, SIN3A, SLC43A3, RNF26, TP53I3, SRSF1

Column: elife-101579-supp1.xlsx-supplementary_file_1e-ens_gene
Genes (589): RPL27, SMAD3, CDC20, MAP9, SLC29A1, RPL10A, NDUFB4, STXBP1, RDH10, RPL3, TFDP1, VLDLR, TUBB4B, DGCR8, UHRF1, DUSP6, LOXL2, GMPS, ATP5F1C, GYG1, NUPR1, CLSPN, TIMP3, CLTC, PCM1, TPX2, PHLDB2, RPL30, KRT18, RPL41, SLC7A1, MZT2B, NCOA3, RPS25, SEPTIN10, SLC1A5, WDR37, PHC3, RPL9, HNRNPD, DDX11, NUFIP2, PFN1, DEPDC1, NOP2, ENO2, LMNB1, ATP6V1C1, RPL34, TUBA1B, RRM2, IQGAP3, NEGR1, ABCC5, HMGN2, PRPF8, HMGB1, PRPS1, KIF22, KRT8, NFATC4, ACTB, MCFD2, DENND5A, SMS, STAT1, AK2, RPS7, SARAF, FERMT2, RPL23A, ELOVL1, NTM, ATF7, CLCN3, GAPDH, CDKN1A, SRGN, PAPPA, P4HA1, SRSF4, SMC4, CCNI, TMTC1, MYO5A, VASP, RANBP1, HSPH1, SERPINE1, IL1B, MAST4, KLHL4, ANLN, EMP1, VIM, IFIT3, GFPT1, RPS16, TMEM158, G6PD, RPL39, NASP, NIPAL3, DLG1, GGA2, TRAM1, ACTA2, HMGA1, ECT2, NCAPD2, FZD1, DAAM2, RPS3, PRR11, GPRC5A, GUSB, BIRC5, H3-3B, PTMS, HNRNPDL, DHFR, MAZ, TNFRSF10D, HNRNPA3, SRXN1, CENPE, MPI, TNPO1, PCBP2, AXL, XPNPEP3, TMSB10, RPL37A, HNRNPA2B1, MOK, PRC1, RPS3A, SRPX, CELSR1, ENO1, HNRNPF, EEF1A1, SAT1, RGS4, KIF23, TPT1, TXNRD1, LMNB2, ASNS, MSMO1, DPY19L1, ID3, CAV1, EIF4B, CAMK2N1, TRIP12, RPLP2, TTYH3, PRSS12, HMGCS1, CCNB2, CYLD, FLNC, LGALS1, CDK4, PLK1, ANP32B, PPFIBP1, PPIA, ATP6V0A1, TECR, SSRP1, RSL24D1, UBE2S, RPS11, ARL6IP1, N4BP2L2, CLIC4, HIPK2, ADAMTSL1, CD9, FOSL1, MVP, HNRNPA1, SERPINH1, TIMELESS, PGM1, PHGDH, GJC1, MCM6, CCN1, SRSF7, ASCC2, ALDH7A1, TK1, FLNA, SCD, TRIOBP, RAB11FIP5, RPS6KA2, RBBP7, CMTM3, PFKL, SUMO2, HCFC1R1, RPL10, DPYSL3, GADD45B, IDH2, SPAG5, FBLIM1, AMOTL1, HNRNPUL1, ATF4, RPL27A, SELENOI, TP53INP1, PIH1D1, CARHSP1, CDK2, MCM5, ETS1, HDAC9, SAMD4A, CREBBP, TXNIP, SREBF1, RPS28, SET, ATP2B4, CFLAR, TIMP1, PAPSS2, RPL18A, TERF2IP, NBR1, RGMB, CEP55, ACADVL, TFPI2, CSPG4, SELENOT, S100A10, TMPO, USP1, RPL22L1, EIF3L, CEMIP, CDCA7L, LBR, ACACA, RPS2, SEC23B, NUCKS1, SPG11, NUDT4, RETSAT, RPS13, NCSTN, NIBAN2, PIP5K1C, FEN1, MCM3, TUBB6, PGAM1, RBBP4, NDC1, LOXL1, TMEM123, DAB2, NECAP1, ZMAT3, ATP10D, SNRPG, CCNK, MARCKS, LDHA, OLFML2A, H1-10, BUB1, H2AX, SLC16A2, ANK2, RPS6, POFUT4, CDK1, GLIPR1, ABCF3, SHMT2, CAPN15, GFRA1, SCG5, PLCB3, SEMA4B, ITGA2, METRN, KIF20A, PGK1, PHF19, BCAM, TMSB4X, CDCP1, TGFBI, MARS1, TSLIG3A, ZMYND8, HBEGF, ARHGAP11A, RPL21, NOL6, RPL5, ATP6V1A, CHST11, RRM2B, LIF, SLC16A3, MME, ANXA11, TPM1, DTL, RPS15A, NUSAP1, MCM2, PSAT1, WEE1, NEK7, NCAPG2, ATAD2, DLGAP5, MCM4, LRRC75A, AMPD2, NT5DC2, AMIGO2, NEDD4L, MATN2, RPL12, NDRG1, ATP13A1, BNIP3, HM13, ADAMTS1, RAD21, KITLG, AKAP13, CENPF, GREM1, SPRY2, LBH, FOXM1, GPNMB, F2R, RPS27A, HMGB2, AKT3, SYNE1, SYVN1, RGS5, KIF11, RBM15B, LIMA1, NOP53, S1PR3, CCNB1, RPS23, GOLGA3, SPP1, RPL13A, RPL26, CPA4, BUB1B, RPL31, RPSA, FGF2, RASSF3, RPL23, DHCR24, SRPX2, CCDC85B, PNMA2, DSEL, SLC44A1, ALDH1A3, RACK1, TPCN1, TGFB1I1, EFEMP2, RPS21, ELL2, PDK1, SNRPD2, CCND1, PRDX6, MT1E, CDC25B, DUSP5, MARCKSL1, SEMA6B, ZDHHC20, SVIL, KIF20B, SMC3, NAP1L1, ADAMTS14, SLC20A1, PCBP1, SUN2, POM121C, MCM7, IDS, MKI67, FBL, SNRPA, BNIP3L, HJURP, SIX1, SUGP2, CITED2, H3-3A, SCARA3, HNRNPM, CDCA3, TOB1, ATP8B1, CENPU, SSR1, KRT80, MAP1A, ANPEP, RPS20, ITGB4, DDIT4, RPL37, TACC3, BRI3, PVR, RRM1, SPECC1, PTTG1, IGFBP5, OXTR, ASCC3, RPS27, ARHGDIA, HIF1A, ZNF395, SLC35B4, UQCRQ, DSP, PTMA, NCBP3, TENT5A, PTP4A1, SC5D, DYNC2I2, KHDRBS1, SLC2A1, REEP3, ACTG1, RPLP0, FAT1, ITGA7, CLPTM1, ASPM, CCDC186, CNN2, HMGCR, CCND3, ANP32E, MAP2K3, MTCL1, MTHFD2, TPM4, CIT, ABHD2, ZZEF1, FAS, PLAT, RBM6, EIF3E, GPX4, NSD2, PPP1R13L, GPR161, PIK3R3, MEST, H2AZ1, PNPLA2, SIPA1L1, DNAJB4, RPL36A, MMP2, SRSF3, RALGAPB, FANCI, CLMP, TPI1, STMN1, NCDN, PREPL, FAM3C, PTPRM, MYL6B, PDE5A, S100A6, EIF4EBP1, HNRNPA1L3, ANGPTL4, NCAPG, STC2, ARMCX3, SDC1, SGMS2, BLCAP, HERC4, IGF2BP2, SERPINE2, ZNFX1, ARLN, ENC1, TOP2A, HDAC2, SEMA3A, TCF3, IPO13, ANP32A, CCNA2, PPP1R14B, KANK2, OGFOD1, RCC2, NBEAL1, GPC1, PCNA, IVNS1ABP, TYMS, DEK, MGST1, MFN1, WLS, CORO2B, MDM2, NCOR1, IFFO2, TBC1D4, ECM1, FADS2, H2AZ2, PMEPA1, LRP5, PSIP1, ERO1A, MYBL1, FAM20C, CBS, RAPH1, FSTL1, PABPC1, FN1, TLE5, SERPINB2, RPLP1, IRS2, MEGF6, GCC2, RND3, HERC2, MBD6, RPL35A, SEMA3F, KIAA1217, DUT, CELSR2, CTSD, RNF141, SBDS, MYH10, OSBPL3, RPL14, RPS29, PNP, PGM3, FAM162A, ANKRD13A, TNS1, EPHB2, RPS8, LCOR, RPS12
